Paper: PMC9767677 (part 1 of 3)
Source: Rummagene, which extracts columns of genes from supplementary tables. Genes are given as human symbols even where the study used another organism, and not in the table's order.

Column: mmc6.xlsx-Intra-tumour_programmes-Table_S5_Gene_list_of_intra-tumor_expression_programmes_and_meta-programmes_related_to_Figure_6
Caption: ccRCC tumors and classified six meta-programs (MPs) shared by multiple tumors (Figure 6B and **Table S5**)  Table S5. Gene list of intra-tumor expression programs and meta-programs, related to Figure 6
Genes (50): APOL1, B2M, BIRC3, BST2, C1S, CCDC91, CCL20, CD74, CKB, CPA4, DCN, EMP3, FLNA, FSTL3, HLA-A, HLA-B, HLA-C, HLA-DMA, HLA-DRB1, HLA-DRB5, ICAM1, IFI27, IFI44L, IFI6, IFIT3, IFITM1, IGFBP2, IGFBP3, ITGA3, LGALS1, MX1, NPTX2, PHLDA1, PLAAT4, PLAU, PSMB9, PTHLH, RRAD, S100A6, SERPINE1, SLC5A3, SLCO4A1, TAP1, TAPBP, TFPI2, TGM2, TNFSF10, TYMP, UCHL1, VCAM1

Column: mmc6.xlsx-Intra-tumour_programmes-Unnamed_1
Genes (47): ADAMTS1, ADM, APOC1, APOE, AREG, ARL4D, ATF3, BTG2, CCN1, CXCL2, DEPP1, DNAJB1, DNAJB4, EGR1, FOS, FOSB, GDF15, GEM, HNRNPA0, HSP90AA1, HSPA1A, HSPA1B, HSPA6, HSPB1, ID1, ID3, IER2, IER3, IFRD1, JUN, JUNB, MCL1, MXD1, NFKBIZ, PPP1R15A, REG1A, REG1B, RHOB, RND3, SERPINE1, SERTAD1, SLC2A3, SOX4, STAC2, TSPYL2, ZFAND2A, ZFP36

Column: mmc6.xlsx-Intra-tumour_programmes-Unnamed_2
Genes (50): ACTR3, ANXA11, AP2M1, ARPC1B, ARPC2, C12orf57, CALM2, CAP1, CAPZB, CAST, CCT4, CD99, CDC42, CMC1, CNBP, CSDE1, CSTB, EIF4G2, GNAS, GSTP1, GTF3A, GYPC, H4C3, HMGB1, HNRNPA3, HNRNPF, HSPE1, MORF4L1, NUCLEOLIN, PABPC1, PNRC1, POLR2K, PSMB8, PSME2, RAB7A, RAP1B, RHOA, RPS10, RPS20, SERP1, SH3BGRL, SP100, SRRM1, TCEA1, TMA7, TPM3, VAMP8, YBX1, YWHAB, YWHAZ

Column: mmc6.xlsx-Intra-tumour_programmes-Unnamed_3
Genes (50): ABCC3, ACSM2A, ACSM2B, AEBP1, AGT, ANGPTL4, ANPEP, AOC1, AQP1, AQP3, CDHR5, CES2, CLDN2, CLTRN, CUBN, CXCL14, DEFB1, EFNA1, ENPEP, FZD4, GPX3, GSTA1, GSTA2, HRCT1, IGFBP4, KHK, LRP2, MT1F, MT1G, NAT8, PCK1, PCSK1N, PEPD, PLOD2, PTER, PTN, RARRES2, RBP4, RHEX, SELENOP, SERPINF2, SERPING1, SLC17A3, SLC3A1, SLC5A12, SLC6A13, SPP1, TNFAIP6, TSPAN1, UGT2B7

Column: mmc6.xlsx-Intra-tumour_programmes-Unnamed_4
Genes (49): B2M, BTG1, CCL5, CD37, CD3D, CD52, CD74, CORO1A, COTL1, CTSS, CYBA, DENND2D, DNAJB1, FCER1G, FOS, FYB1, GZMK, HLA-A, HLA-B, HLA-C, HLA-DPA1, HLA-DPB1, HLA-DRA, HLA-DRB1, HLA-DRB5, HLA-E, HSP90AA1, HSPA1A, HSPA1B, HSPA8, IL7R, JUN, JUNB, LAPTM5, LCP1, LTB, MT-ND5, MYL12A, PABPC1, PTPRC, RAC2, RHOA, RPS4Y1, S100A4, SH3BGRL3, TMSB4X, TXNIP, TYROBP, ZFP36L2

Column: mmc6.xlsx-Intra-tumour_programmes-Unnamed_5
Genes (50): ADIRF, APOC1, ASIP, ATF3, C3, C5orf46, CAV1, CDKN1A, CEBPB, DEFB1, EGR1, ENO2, FABP7, FKBP5, FSTL3, GLUL, ID3, IER2, IGFBP5, KRT19, MAFB, MARCKSL1, MDK, MT1E, MT2A, MYC, NEFL, NMB, NUDT4, PHLDA1, PLTP, PPP1R15A, PPP1R1A, RARRES2, RND3, S100A6, SELENOP, SERPINE1, SMIM3, SOCS3, SOD2, SOX4, TGFBI, TMSB10, TPM1, TPM4, TUBA3D, VIM, ZBTB16, ZFP36L1

Column: mmc6.xlsx-Intra-tumour_programmes-Unnamed_6
Genes (50): AKR1B1, AKR1C1, ALPL, ASAH1, ATP1B1, BSG, CA9, CALR, CAV1, CST3, CTSH, CXCL14, CYP2J2, FABP6, FABP7, FCGRT, FKBP5, FRZB, GPX3, GSTA2, IGFBP6, IGFBP7, KHK, KRT19, LGALS3, LY6E, MAP7D2, MGST1, MT3, NAT8, NNMT, PDIA3, PDZK1IP1, PGRMC1, PRDX4, RAB42, RARRES2, RBP5, REG1A, RNASET2, SERPINA1, SLC22A2, SLC7A7, SMIM24, SPARC, SPINT2, SPP1, TIMP1, TMEM176B, TMEM37

Column: mmc6.xlsx-Intra-tumour_programmes-Unnamed_7
Genes (47): ACSM2A, ACSM2B, ADSS1, AK1, AKR7A3, ALDOB, ANXA13, BAIAP2, BBOX1, BHMT, CAPN3, CCND1, CHCHD10, CLTC, CRIP1, CRIP2, DCXR, EEIG1, ETS2, EZR, FHL1, GLS, GPD1, HILPDA, HMOX1, KRT8, LGALS2, MIOX, MYL9, NHERF1, PAH, PCK1, PDZK1, PEPD, PNP, RNF186, SLC22A12, SLC6A13, SPAG9, THRSP, TK1, TMEM174, TSC22D1, TUBB4B, YWHAH, ZNF106, ZNF385A

Column: mmc6.xlsx-Intra-tumour_programmes-Unnamed_8
Genes (50): ADM, ANGPTL4, AOC1, APLP2, APP, AQP3, CA12, CCDC47, CD151, CD46, CD9, CLU, CTSB, CTSC, CTSD, CTSL, DDR1, ENPEP, ENPP3, GDF15, GLG1, GNS, GPNMB, GPRC5C, GRN, HSPA5, ITM2B, LAMP1, LGALS3BP, LGMN, MMP14, P4HA2, PSAP, QSOX1, RPN2, RRBP1, SERPING1, SLC16A3, SLC2A1, SLC38A10, SLC3A1, SLC3A2, SPINT2, SPP1, STOM, TAPBP, TCN2, TM9SF1, TMBIM6, UGT1A6

Column: mmc6.xlsx-Intra-tumour_programmes-Unnamed_9
Genes (48): ANXA1, APOE, B2M, CCL4, CD74, CSTB, DNAJB1, DUSP2, FOS, FTH1, FTL, GAPDH, HBB, HLA-A, HLA-B, HLA-DPA1, HLA-DPB1, HLA-DQA1, HLA-DRA, HLA-DRB1, IFITM2, JUNB, KLF6, LSP1, MT-ATP6, MT-ATP8, MT-CO1, MT-CO2, MT-CO3, MT-CYB, MT-ND1, MT-ND2, MT-ND3, MT-ND4, MT-ND4L, MT-ND5, MT-ND6, MT2A, NHERF1, S100A6, SAT1, TMSB10, TMSB4X, TUBA1B, TXNIP, TYROBP, VIM, ZFP36

Column: mmc6.xlsx-Intra-tumour_programmes-Unnamed_10
Genes (47): ANXA2, APOL1, APOL2, BIRC3, CAPG, CAV1, CD40, CD9, COL6A2, CTSS, CXCL10, CXCL11, CXCL9, EMP3, FAS, FLNA, GBP4, HLA-DQB1, ICAM1, IDO1, IFIT3, IL18BP, IRF1, ITGA3, KRT19, LAP3, MARCKSL1, MMP7, MT2A, NUB1, PLEC, PLP2, PSMB10, S100A10, S100A11, S100A6, SAMD9L, SERPINE1, SPHK1, TGM2, TM4SF1, TNFAIP2, UBD, UBE2L6, VAMP5, WARS1, XAF1

Column: mmc6.xlsx-Intra-tumour_programmes-Unnamed_11
Genes (46): ADAMTS1, ADGRG1, ARG2, ARHGAP29, ARID5B, B4GALT1, BCAM, CCN1, CDH6, CEBPD, CITED2, CREB5, EIF4EBP1, FHL2, FOS, FOSB, GADD45B, GPX3, HAVCR1, HSPA1B, ITGB8, LRP2, MDK, MT1F, MT3, MYC, NNMT, NUAK2, PAX8, PHIP, PLK2, RARRES2, SLC13A1, SLC2A3, SLC3A1, SMCO4, SOCS3, SOX4, SPP1, SYNE1, THBS1, TMEM37, TNC, VCAN, VEGFA, VMP1

Column: mmc6.xlsx-Intra-tumour_programmes-Unnamed_12
Genes (50): ACSM2A, ACSM2B, ACY1, ADM, AKR1C1, AKR1C3, AKR7A3, AMD1, AMN, ANPEP, AOC1, ASRGL1, BBOX1, CKB, CLDN7, CLEC18A, CTSH, CUBN, F5, FABP3, GAL3ST1, GAMT, GATM, GDF15, GLS, GLYAT, HILPDA, HPN, KCNMA1, KHK, LGALS2, LGALS4, LRP2, NAT8, NDRG1, NOX4, OGDHL, PBLD, PDK4, PDLIM3, PDZK1, PEPD, PTN, SEPHS2, SLC22A2, SLC47A1, SLC5A12, SLC6A13, TNFAIP6, TSPAN1

Column: mmc6.xlsx-Intra-tumour_programmes-Unnamed_13
Genes (49): AKR1C3, ANXA4, ARG2, CCNG1, CD68, CFAP68, CNDP2, CNOT6, CRK, CRYL1, CYB5A, ENTPD5, EXOSC9, FABP7, FKBP5, FUBP3, FXYD1, FXYD2, GLRX, HDDC2, HILPDA, HP, IP6K2, KATNB1, KIF21A, LAMB2, MAF1, MVP, NUDT5, NUPR1, PDK4, PKIG, QTRT1, RAP2A, RFC2, RHOB, SAA2, SEPHS2, SHMT1, SLC25A13, SLC7A7, SMC3, SMG9, SSPN, TMEM176A, TMEM176B, TSC22D3, TXNL4A, WDR70

Column: mmc6.xlsx-Intra-tumour_programmes-Unnamed_14
Genes (49): AKAP17A, ANKHD1, ASH1L, BRD1, CAPN10, CCNH, CHD2, CWF19L2, CYB561D1, DHX37, EPM2AIP1, EPS15, FUBP1, HEATR5A, HSPA14, IP6K1, KAT6B, KLF16, KLHDC4, METAP1D, MIB2, MLXIP, NAB2, NCOR1, PHAX, PHIP, PIP5K1A, PNPT1, PRP4K, PTCH2, PTPN2, RAF1, RB1, RBBP6, RBM39, SCAF4, SLC5A6, SLC9A1, SNX1, SP140L, SPCS3, SPSB2, SRP54, TACC1, TANC2, TNS1, TSC22D2, ZFAND2B, ZNF217

Column: mmc6.xlsx-Intra-tumour_programmes-Unnamed_15
Genes (50): ADM, ANGPTL4, APOL1, ATF3, CALR, CALU, CD63, CD70, CLEC11A, COL1A1, CP, CYP1B1, HSP90B1, HSPA5, ICAM1, IER3, IGFBP7, ITGB1, LGALS3BP, LOX, MYADM, MYDGF, P3H2, P4HA2, PDIA4, PDIA6, PGRMC1, PLOD2, PLTP, PMEPA1, PPP1R14B, PRDX4, QSOX1, RCN1, RHEX, RNASET2, RPN2, SCARB1, SDC4, SERPINE1, SERPINF1, SERPINH1, SLC16A3, SLC2A1, SOCS3, TGFBI, TM4SF1, TNFAIP6, TNFRSF12A, TXNDC12

Column: mmc6.xlsx-Intra-tumour_programmes-Unnamed_16
Genes (44): ABI3BP, ADM, AHNAK2, ANGPTL4, ATF3, ATP1B1, C5orf46, CA12, CA9, CDKN1A, CEBPD, CP, DEPP1, DUSP1, EDN1, EFNA1, EGR1, ENO2, FOS, GADD45A, GADD45B, GDF15, HILPDA, IER2, IGFBP5, LMNA, MET, MT-ND1, MT1X, MT2A, NNMT, P3H2, PMP22, PRUNE2, RHOB, SERPINE2, SERTAD1, SOX4, SPOCK1, TFPI, TGFBI, TIMP3, VEGFA, WSB1

Column: mmc6.xlsx-Intra-tumour_programmes-Unnamed_17
Genes (50): ACAD11, ACADL, ALDH1A1, C1orf115, C3, CALR, CALU, CD276, CFLAR, DNAJC3, EIF5, FBP1, FEN1, FXYD1, HAVCR1, ID2, IL32, JAK1, LRP2, LUC7L2, LY6E, MLEC, MT-ATP6, MT3, NSD2, NUCB2, OAZ3, P4HB, PDIA3, PFKM, PTGS1, RAB33A, RMC1, RUNDC1, SETD9, SHROOM3, SLC17A3, SLC25A43, SLC35B1, SOAT1, SOCS2, SOD2, SRPRA, TFPI, TUBA1B, UBD, UGT2B7, ZDHHC16, ZFYVE9, ZNF594

Column: mmc6.xlsx-Intra-tumour_programmes-Unnamed_18
Genes (49): BIRC3, C3, CCL20, CKLF, CLTRN, COTL1, CXCL1, CXCL11, CXCL12, CXCL9, DDX41, DDX5, EIF4EBP1, FIBIN, FKBP5, FSTL3, GSR, HLA-A, HLA-B, HLA-DQA1, HLA-DRA, HSPA5, IER3, IFI6, IFITM1, IFITM3, IGFBP3, IL32, LAP3, LY6E, MRPS6, MT-CO1, MT1F, MT1G, NDUFAF3, NFKBIA, PLAAT4, PSME2, RAB42, RRBP1, SCGN, SERPING1, SF3B1, SLC50A1, SOD2, TAGLN2, TAPBP, UBD, VCAM1

Column: mmc6.xlsx-Intra-tumour_programmes-Unnamed_19
Genes (46): AGFG1, ANKRD36, ARGLU1, ARHGEF28, ATM, CLMN, CREBRF, DNAH11, DOC2A, EPN2, ETNK1, FGD4, FNIP1, GRAMD2B, IGF1R, KCTD16, KRABD3, LRIG3, MAU2, MBNL1, MBNL2, MDM2, MDM4, MZF1, NFAT5, PARP14, PCF11, PCSK6, PGGHG, PTPN3, SENP6, SLC16A12, SLC19A2, SORBS2, SPG7, SRSF1, SUGP2, SULT1C2, TRA2A, TSPYL2, VEZT, ZNF207, ZNF292, ZNF587, ZNF708, ZNF83

Column: mmc6.xlsx-Intra-tumour_programmes-Unnamed_20
Genes (49): ACAT1, ACSM2B, ACY1, AKR7A3, ANPEP, ASS1, C19orf33, CES2, CRIP1, CXCL14, CYB5A, FABP7, FN3K, FYN, GAL3ST1, GAMT, GCHFR, GGT1, GPX3, GSTA1, GSTA2, GUCA2B, ISOC2, KHK, KRT18, LGALS2, LGALS4, MIOX, MSRA, NAT8, PCSK1N, PDZK1, PDZK1IP1, PEPD, PRAP1, PRELID1, PTGR1, QDPR, RBP5, SH3YL1, SLC22A12, SLC25A5, SLC5A10, SLC67A1, SLC6A13, SLC7A7, SMIM24, TXN, USH1C

Column: mmc6.xlsx-Intra-tumour_programmes-Unnamed_21
Genes (48): ACTN1, AKR1B1, ANXA2, APOL1, BAX, C3, CAV1, CCL20, CD44, COL1A1, CTSZ, EMP3, FABP5, FLNA, FSTL3, G0S2, GLIPR1, ITGA3, ITGA5, KRT19, LAMC2, LGALS1, LGALS3BP, LGALS4, LOX, LOXL2, MAP1B, MARCKSL1, MXRA8, MYL9, NEFL, OTOS, PDLIM4, PLOD2, RRAD, S100A6, SAA1, SERPINE1, SERPING1, TFPI2, TGFBI, TM4SF1, TNFRSF12A, TPM4, TUBB2B, TUBB3, UCHL1, VIM

Column: mmc6.xlsx-Intra-tumour_programmes-Unnamed_22
Genes (50): ACTB, ARPC1B, ARPC2, ARPC5L, CACYBP, CAP1, CAPZB, CARD16, CCND1, COX5A, DNAJB1, EIF5A, FXYD2, GPX4, GSTA1, H2AZ1, HMGB1, HNRNPA2B1, HSP90AA1, HSPA1A, HSPA1B, HSPA8, HSPD1, HSPE1, IFI27, IL32, MT-ATP6, MT-CYB, MT-ND4, MT-ND4L, MT-ND5, NDUFB1, NHERF1, NOP10, PFN1, PLAAT4, PSME2, RAN, RHOA, RPS17, SELENOK, SERP1, SH3BGRL3, SLC25A5, TLE5, TMSB4X, TPM3, YWHAB, YWHAZ, ZFP36L2

Column: mmc6.xlsx-Intra-tumour_programmes-Unnamed_23
Genes (45): ANKRD37, ATF3, BTG2, CCN1, CCNL1, CDKN1A, CSRNP1, CXCL2, CXCL3, DDX5, DNAJA1, DNAJB1, EGR1, EIF4A3, ELF3, FAM53C, FOS, FOSB, ID1, IER2, IER3, IFRD1, IRF1, JUN, JUNB, JUND, KLF10, KLF2, KLF4, LMNA, MAFF, MCL1, MYADM, NFKBIZ, NR4A1, NUP58, PLK2, PLK3, PPP1R15A, SERTAD1, SOCS1, SOCS3, TNFRSF10D, TUBB4B, ZFP36

Column: mmc6.xlsx-Intra-tumour_programmes-Unnamed_24
Genes (48): ADIRF, AQP3, BGN, C11orf96, C5orf46, CADM3, CAV1, CCN1, CEBPB, CEBPD, CITED2, CLU, CP, DEPP1, ELL2, FOS, GADD45A, GBP2, GLUL, IGFBP2, IGFBP5, LGALS1, LOX, MDK, MMP7, MT1A, MT1E, MT1F, MT1G, MT1M, MT1X, MT2A, MT3, NNMT, PHLDA1, SERPING1, SLC25A37, SLPI, SMIM3, SOX4, SPON2, SPP1, STC1, TCIM, TGFBI, TGM2, TIPARP, ZFP36L1

Column: mmc6.xlsx-Intra-tumour_programmes-Unnamed_25
Genes (49): ACSM2A, ACSM2B, ADM, AIF1L, AQP1, BBOX1, CCDC146, CCND1, CDHR5, CLDN3, CLDN4, CLDN7, CLTRN, CTHRC1, CUBN, CXCL12, CXCL14, DEFB1, EDN1, EFNA1, FXYD2, GAL3ST1, GDF15, GSTA1, GSTA2, IFI27, IFI6, IFIT1, KRT7, LGALS2, LRP2, NAT8, PCP4, PDZK1, PDZK1IP1, PIGR, PRR15L, PTGS1, RBP4, RTP4, SLC17A3, SLC3A1, SLC6A13, SPARC, TACSTD2, TSPAN1, UGT2A3, VCAM1, WFDC2

Column: mmc6.xlsx-Intra-tumour_programmes-Unnamed_26
Genes (49): ADIRF, ADM, ALDH2, AMACR, ANXA2, AOC1, CD74, CKB, CLDN3, CLDN4, CLDN7, CLIC3, CLU, CRIP1, CTSC, CYP3A5, DEFB1, DEPP1, EDN1, FHL1, HLA-DPA1, HLA-DQA1, HLA-DQB1, HLA-DRA, HLA-DRB1, HLA-DRB5, HLA-G, IFI27, IGFBP3, IGFBP6, LIPC, MDK, NEFL, NMU, PLAAT4, RBP4, REG1A, RHOA, S100A6, SLC13A1, SLC5A1, SPHK1, TNFSF10, TSC22D1, TSPAN1, UPK1B, VCAM1, VNN1, WFDC2

Column: mmc6.xlsx-Intra-tumour_programmes-Unnamed_27
Genes (49): ABHD5, ANKRD37, ATF3, BAG3, BRD2, BTG2, CCL2, CCN1, CCNL1, CDKN1A, CXCL2, DNAJA1, DNAJB1, DNAJB4, EGR1, ELF3, FAM53C, FOS, FOSB, GADD45B, GEM, HES1, HSPA1A, HSPA1B, ICAM1, ID1, IER2, IRF1, JUN, JUNB, KLF10, KLF2, KLF4, MAFF, MCL1, MYADM, MYC, NAMPT, NFKBIZ, NR4A1, PPP1R15A, RND3, SERPINH1, SERTAD1, SOCS3, SOX9, STAT3, TNFRSF10D, ZFP36

Column: mmc6.xlsx-Intra-tumour_programmes-Unnamed_28
Genes (50): AEBP1, ASS1, BACE2, C1S, C3, CA12, CA9, CAV1, CEBPB, CP, DEFB1, EFEMP1, EMP3, FGA, FLNA, FSTL3, GLUL, GSTP1, HTRA1, IGFBP5, IGFBP7, LGALS1, LOX, MMP7, MT1A, MT1E, MT1F, MT1G, MT1H, MT1M, MT1X, MT2A, MT3, MXRA8, P3H2, PLOD2, PLP2, PMP22, QSOX1, RARRES2, SERPINE2, SMIM3, SPINK13, STC1, SYTL2, TGFBI, TGM2, TM4SF1, TM4SF18, TMEM45A

Column: mmc6.xlsx-Intra-tumour_programmes-Unnamed_29
Genes (50): ACOT7, ACSM2A, ACSM2B, AKR7A2, AKR7A3, ANPEP, APOM, AQP1, ATP5F1D, BBOX1, CDHR5, CHCHD10, CLDN2, CUBN, CXCL12, CXCL14, DDC, FABP3, FUOM, GAL3ST1, GAMT, GC, GLYAT, GLYATL1, GPD1, GPX3, GSTA1, GSTA2, KHK, LEAP2, LGALS2, LRP2, MIOX, MSRA, MSRB1, NAT8, PCSK1N, PDZK1IP1, PEPD, PRAP1, RBP4, SLC13A1, SLC17A3, SLC25A1, SLC25A5, SLC47A1, SLC5A10, SLC5A12, SMIM24, TXN

Column: mmc6.xlsx-Intra-tumour_programmes-Unnamed_30
Genes (44): ANKRD36, CBLB, CCDC14, CCNL2, DDX17, DIP2B, DNAH11, ENOSF1, ERICH1, FRYL, GOLGA8B, HNRNPH1, INTS3, LENG8, LUC7L3, MBNL1, MON2, MTR, N4BP2L2, NPEPPS, NUFIP2, OGA, OGT, PDE7A, PKHD1, PLAGL1, POGZ, RBM33, RNF19A, RNF213, RNPC3, RUFY3, SF1, SLC4A7, SMG1, SPAG9, SULT1C2, SYNE2, TMEM63A, VMP1, VPS13A, WSB1, ZNF207, ZNF248

Column: mmc6.xlsx-Intra-tumour_programmes-Unnamed_31
Genes (50): BBLN, CACYBP, CALM1, CCL5, CHCHD10, CKS2, CMC1, CREM, CTSS, CXCL10, DNAJA1, DNAJB6, ELOVL5, H2AZ1, HLA-DPA1, HLA-DPB1, HLA-DRA, HMGN2, HSPD1, HSPE1, IL32, ISG15, ISG20, LAP3, MYL12A, NKG7, PCBP1, PCLAF, PCNA, PLAAT4, PPP1R2, PSMB10, PSME2, PTPRN2, RHOA, RPS29, SH3BGRL3, SLC25A5, SRGN, STMN1, TK1, TMA7, TMSB4X, TUBA1B, TUBA4A, TUBB, UBD, UBE2T, ZFP36L2, ZWINT

Column: mmc6.xlsx-Intra-tumour_programmes-Unnamed_32
Genes (46): ADM, ATF3, BRD2, BTG1, BTG2, CCN1, CCNL1, CDKN1A, CEBPB, CEBPD, CRYAB, DDIT4, DNAJB1, DNAJB4, DUSP1, EGR1, ELF3, FAM53C, FOS, FOSB, FTH1, GADD45B, GDF15, HILPDA, HSPA1A, HSPA1B, HSPB1, IER2, JUN, JUNB, KLF4, KLF6, MAFF, MCL1, MT-ND3, NFKBIZ, PPP1R15A, PTGER3, RHOB, RRAD, SERTAD1, SLC2A3, SOCS3, VEGFA, ZFP36, ZFP36L1

Column: mmc6.xlsx-Intra-tumour_programmes-Unnamed_33
Genes (49): ANXA2, BIRC3, C3, CAV1, CD9, CLDN1, COL6A2, CXCL10, CXCL11, CXCL9, EMP3, FLNA, GALNT9, GBP1, GBP4, GBP5, GC, GSN, HAPLN3, IFITM1, IFITM3, IGFBP3, IL15RA, IL18BP, ITGA3, KRT19, LAP3, MARCKSL1, MT1G, MT2A, NPB, PHLDA2, RASSF4, S100A10, S100A11, S100A16, S100A6, SELENOM, SERPINE1, SOD2, STAT1, TGM2, TM4SF1, TNC, UBD, VAMP5, VCAM1, VIM, WARS1

Column: mmc6.xlsx-Intra-tumour_programmes-Unnamed_34
Genes (50): ACMSD, ACSM2A, ACSM2B, AIFM1, ALDH1A1, AMACR, ANPEP, AOC1, APOM, AQP1, ASAH1, BBOX1, C1orf210, CDHR5, CFI, CLTRN, CUBN, DPYS, ERBB3, GAL3ST1, GALNT11, GAMT, GATM, GLYATL1, GPX3, GSTA1, GSTA2, LGALS2, MIOX, NAT8, NOX4, PDZK1, PEPD, PRAP1, PTGR1, RIDA, SELENOP, SLC13A1, SLC17A3, SLC22A2, SLC37A4, SLC3A1, SLC5A12, SLC67A1, SMIM24, SMPDL3A, TCN2, TMEM37, TSPAN1, UGT3A1

Column: mmc6.xlsx-Intra-tumour_programmes-Unnamed_35
Genes (50): ANLN, APOBEC3B, ASPM, ATAD2, BIRC5, CCNB1, CCT5, CENPF, CFL1, CKS1B, CKS2, DEK, DHFR, EIF5A, EMP3, FABP5, GINS2, H2AZ1, HELLS, HMGB1, HMGB2, LSM4, MACROH2A1, MAD2L1, MCM5, MKI67, MYH9, NUSAP1, PCLAF, PCNA, PFN1, PRC1, PSMD14, PTTG1, RAN, RHEB, RNASEH2A, RRM2, SMC4, TK1, TNFRSF12A, TOP2A, TPM3, TPX2, TUBA1B, TUBB4B, TUBB6, TYMS, UBE2C, UHRF1

Column: mmc6.xlsx-Intra-tumour_programmes-Unnamed_36
Genes (50): ACMSD, ACSM2A, ACSM2B, AGMAT, AIFM1, ALPL, AMACR, ATOX1, ATP5F1A, BBOX1, C12orf75, CA2, CLTRN, CRYL1, CUBN, DAB2, EHHADH, FMO1, FUOM, GALNT11, GATM, GCSH, GGT1, GLS, GLYAT, GLYATL1, GSTA1, GSTA2, HGD, HLA-DMA, KHK, LGALS2, MAP7, METTL9, MPC1, NAT8, NDUFB2, NDUFS7, PCSK1N, PDZK1, PLEKHB2, PRAP1, PTGER3, RAB3IP, RCAN2, S100A1, SEPHS2, SLC25A5, SLC6A13, SMIM24

Column: mmc6.xlsx-Intra-tumour_programmes-Unnamed_37
Genes (49): ABCC3, ADGRG1, ANGPTL4, ANXA2, AQP3, BIRC3, C3, CA12, CDH6, COL6A2, CP, DUSP23, EDN1, FABP6, FSTL3, GLRX, GNG11, HCFC1R1, IGFBP3, IGFBP7, ITGAV, KRT19, KRT8, LGALS3, LOX, LOXL2, MMP7, MT-ATP6, MT-CO3, MT-CYB, MT-ND4, MYDGF, PLOD1, RETREG1, RHEX, RRAD, S100A11, SERPINA1, SLC16A3, SLC34A2, SMIM3, SPP1, TFPI2, TGFBI, TM4SF1, TPM1, VCAM1, VCAN, ZFP36L1

Column: mmc6.xlsx-Intra-tumour_programmes-Unnamed_38
Genes (47): ANKRD36C, BCLAF1, BPTF, CCDC14, CCNL1, CCNL2, CEMIP2, CEP95, CHMP1B, DDIT3, DDX3X, DDX5, DOC2A, DUSP2, EIF5, EMX2, HECTD1, HNRNPA2B1, ID1, IFRD1, KDM3A, KIF9, MAT2A, MCL1, MIDN, NFKBIZ, ODC1, PEG10, PNP, PPP1R10, RAB11FIP3, RPAP2, RSRP1, SF1, SFPQ, SLC22A5, SRSF7, SULT1C2, TFRC, TIMP3, TNFRSF10D, TRA2A, VCP, VPS37B, WARS2, WNK1, WSB1

Column: mmc6.xlsx-Intra-tumour_programmes-Unnamed_39
Genes (50): ADM, ANKRD37, APOC1, APOE, ATF3, BRD2, BTBD16, BTG2, CDKN1A, CFD, DEPP1, DNAJB1, EFNA1, EGR1, FOS, FOSB, GADD45B, GBP2, H3-3B, HERPUD1, HSPA1A, HSPA1B, IER2, IFITM1, IFITM2, JUN, JUNB, MT-ND1, MT-ND2, MT-ND3, MT1X, MT3, NR3C1, PABPC1, PLK2, PNRC1, PPP1R15A, SERPINF1, SERTAD1, SF3B1, SOX4, SRSF7, STC1, STC2, STEAP3, TMEM107, TPST2, TSC22D1, TSPYL2, TUBA1A

Column: mmc6.xlsx-Intra-tumour_programmes-Unnamed_40
Genes (50): ADM, AIM2, AKAP12, ANGPTL4, ANKRD37, ARHGAP22, C1QTNF1, CA12, CCL20, CD82, CLEC2B, CMIP, COXFA4L2, COXFA4L3, CPE, CXCL6, ENPP3, EPAS1, ERO1A, FXYD5, GFPT2, HILPDA, IER3, IRS2, ITGA5, LOX, LOXL2, LTBP1, MT1X, MT2A, NDRG1, NT5E, P4HA2, PDGFRL, PLAUR, PLOD2, PTHLH, PTPRN, QSOX1, RNASET2, SERINC2, SERPINE1, SLC2A1, SYNPO, TFPI2, TGFBI, TGM2, TIMP1, TNFSF10, VEGFA

Column: mmc6.xlsx-Intra-tumour_programmes-Unnamed_41
Genes (49): APOC1, APOE, C4BPA, CD74, CFHR1, CLIP3, CLU, CTSD, CXCL14, CYB5A, DEFB1, FGA, FGG, GPX3, GSTA1, HLA-DPA1, HLA-DPB1, HLA-DQA1, HLA-DRA, HLA-DRB1, HPGD, IL18BP, LAP3, LBP, MMP7, NNMT, PF4, PLAAT4, PPP1R1A, RARRES1, RARRES2, RBP5, RPL13A, RPL27A, RPS20, S100A1, SAA1, SAA2, SERPINA1, SERPINF2, SLPI, SNCG, SOD2, SOD3, SPP1, TMEM176A, TMEM176B, UBD, VTN

Column: mmc6.xlsx-Intra-tumour_programmes-Unnamed_42
Genes (50): ANLN, ASPM, AURKA, AURKB, BIRC5, BUB1, CCNA2, CCNB1, CCNB2, CDC20, CDCA3, CDCA8, CDK1, CENPA, CENPF, CENPM, CENPU, CENPW, CEP55, CKAP2L, DEPDC1, FANCI, GINS2, GTSE1, H2AC14, H2AZ1, H3C8, HMGB2, HMMR, KIF23, KIFC1, KPNA2, MAD2L1, MKI67, NUSAP1, PBK, PCLAF, PLK1, PRC1, PTTG1, RRM2, SMC4, STMN1, TK1, TOP2A, TPX2, TYMS, UBE2C, UBE2T, ZWINT

Column: mmc6.xlsx-Intra-tumour_programmes-Unnamed_43
Genes (49): ANPEP, AP1S1, AP3D1, ARL4C, CA12, CA9, CALU, CCDC85B, CKAP4, CLDN1, CLDN2, DCBLD2, ENDOD1, FLNA, FOSL1, G6PD, HIF1A, HMGA1, HSPA5, ITGA3, ITGB1, ITGB8, KRT19, L1CAM, MACC1, MET, MFGE8, NCEH1, NECTIN2, NFE2L3, NQO1, NRIP1, NRP2, NT5E, PDIA4, PHLDA2, PLAU, PLOD3, PRKDC, PSMD2, PVR, RPN1, SERPINH1, STMN3, TAP1, TGFA, TM4SF1, TNFRSF12A, UGT1A6

Column: mmc6.xlsx-Intra-tumour_programmes-Unnamed_44
Genes (48): AGT, AKAP9, ATF3, C1RL, C1S, C3, CEBPD, CFB, CFH, CFI, CPD, CTSF, CXCL2, CYP3A5, DUSP1, EDIL3, EGR1, ELF3, EPHB6, F2R, FGB, FGG, FILIP1L, FOS, FOSB, GADD45B, GOLGB1, HSPA1A, HSPA1B, IER2, IL6ST, JUN, MT-ND3, MT-ND4, MT-ND4L, PDK4, PPP1R15A, PTPRF, PTPRM, RHOB, SAT1, SERPING1, SLC38A2, SPOCK1, STEAP4, TIPARP, TSPYL2, ZFP36

Column: mmc6.xlsx-Meta-programmes-shared_by_both_intra-programs
Genes (21): ANLN, ASPM, BIRC5, CCNB1, CENPF, GINS2, H2AZ1, HMGB2, MAD2L1, MKI67, NUSAP1, PCLAF, PRC1, PTTG1, RRM2, SMC4, TK1, TOP2A, TPX2, TYMS, UBE2C

Column: mmc6.xlsx-Meta-programmes-shared_by_at_least_two_intra-programs
Genes (13): CD74, CLU, DEFB1, HLA-DPA1, HLA-DQA1, HLA-DRA, HLA-DRB1, IGFBP3, LAP3, PLAAT4, SOD2, UBD, VCAM1

Column: mmc6.xlsx-Meta-programmes-shared_by_at_least_two_intra-programs_1
Genes (11): ANKRD36, CCDC14, CCNL2, DNAH11, DOC2A, MBNL1, SF1, SULT1C2, TRA2A, WSB1, ZNF207

Column: mmc6.xlsx-Meta-programmes-shared_by_at_least_50_intra-programs_4_7
Genes (28): ACSM2A, ACSM2B, ANPEP, AQP1, BBOX1, CDHR5, CLTRN, CUBN, CXCL14, F2, GAL3ST1, GAMT, GPX3, GSTA1, GSTA2, KHK, LGALS2, LRP2, NAT8, PCSK1N, PDZK1, PEPD, PRAP1, SLC17A3, SLC5A12, SLC6A13, SMIM24, TSPAN1

Column: mmc6.xlsx-Meta-programmes-shared_by_at_least_50_intra-programs_4_8
Genes (20): ANXA2, BIRC3, C3, CAV1, EMP3, FLNA, FSTL3, ITGA3, KRT19, LGALS1, LOX, MARCKSL1, MMP7, MT2A, S100A6, SERPINE1, SMIM3, TGFBI, TGM2, TM4SF1

Column: mmc6.xlsx-Meta-programmes-shared_by_at_least_50_intra-programs_4_7_1
Genes (23): ADM, ATF3, BTG2, CCN1, CDKN1A, CXCL2, DNAJB1, EGR1, ELF3, FOS, FOSB, GADD45B, HSPA1A, HSPA1B, IER2, JUN, JUNB, MCL1, NFKBIZ, PPP1R15A, RHOB, SERTAD1, ZFP36

Column: mmc5.xlsx-NK-Unnamed_5
Caption: Figure 1, Table S3. Information on LCM samples and WES, related to Figure 1, **Table S4. Top differentially expressed genes in the subclustering analysis of different cell lineages, related to Figure 1**  Table S4. Top differentially expressed genes in the subclustering analysis of different cell lineages, related to Figure 1
Genes (504): A2M, ABHD17A, ACTA2, ACTB, ACTG1, ACTR2, ACY1, ADAR, ADGRG1, ADIRF, AHNAK, AIF1, ALDOB, ANKRD37, ANKRD44, ANXA1, ANXA5, ANXA6, AOAH, APOE, APOL6, APP, AREG, ARHGAP30, ARPC1B, ARPC2, ASS1, ATF3, ATP5F1E, ATP5ME, ATP5MK, ATP5PF, ATRX, BAG3, BGN, BIN2, BPTF, BTF3, BTG1, BTG2, C1QA, C1QB, CACYBP, CALD1, CANX, CAPG, CARD11, CCL3, CCL3L3, CCL4, CCL4L2, CCL5, CCR7, CD2, CD24, CD247, CD300A, CD3E, CD44, CD52, CD59, CD69, CD7, CD74, CD9, CD96, CDC42, CEBPD, CEMIP2, CFL1, CITED2, CLDND1, CLEC2B, CLEC3B, CLIC1, CLIC3, CLK1, CMC1, CORO1A, COTL1, COX5B, COX7C, COXFA4L2, CREM, CRHBP, CRIP1, CRIP2, CRYAB, CSNK1A1, CST3, CST7, CTSB, CTSS, CTSW, CX3CR1, CXCR4, CXCR6, CYB5A, CYBA, DCXR, DDIT3, DDIT4, DDX17, DNAJA1, DNAJB1, DNAJB4, DUSP1, DUSP2, DUSP4, DYNLL1, EEF1A1, EEF1B2, EEF1G, EEF2, EFHD2, EGR1, EIF1, EIF4G1, EMCN, EMP3, ENG, EPAS1, EPB41, ETS1, FABP1, FAM107B, FAM177A1, FCER1G, FCGR3A, FCN3, FGFBP2, FGR, FLNA, FLT1, FMNL1, FOS, FOSB, FTH1, FTL, FXYD2, FXYD5, GADD45B, GAPDH, GATM, GIMAP4, GIMAP7, GNG11, GNG2, GNLY, GNPTAB, GPR183, GPX1, GPX3, GPX4, GSN, GSTA1, GSTA2, GZMA, GZMB, GZMH, GZMK, GZMM, H1-4, H3-3B, H4C11, HBA2, HBB, HES1, HINT1, HLA-A, HLA-B, HLA-C, HLA-DPA1, HLA-DPB1, HLA-DQA1, HLA-DQB1, HLA-DRA, HLA-DRB1, HLA-DRB5, HLA-E, HNRNPA2B1, HOPX, HP1BP3, HSP90AA1, HSP90AB1, HSPA1A, HSPA1B, HSPA6, HSPA8, HSPB1, HSPD1, HSPE1, HSPH1, ID2, ID3, IER2, IFI27, IFITM1, IFITM2, IFITM3, IFNG, IGFBP2, IGFBP3, IGFBP5, IGFBP7, IL2RB, IL32, IL6ST, IL7R, INPP5D, IQGAP1, IQGAP2, IRF1, ITGA1, ITGA4, ITGAE, ITGB1, ITGB2, ITM2A, ITM2B, ITM2C, JAK1, JUN, JUNB, KDM5A, KIR2DL3, KIR2DL4, KIR3DL1, KLF13, KLF2, KLF6, KLRC1, KLRF1, KRT81, KRT86, LAMTOR5, LCP1, LDHB, LDLRAD4, LGALS1, LIMD2, LITAF, LPCAT1, LTB, LYZ, MACF1, MAP3K8, MCL1, MGP, MIF, MIOX, MRPL18, MSN, MT-ATP6, MT-ATP8, MT-CO1, MT-CO2, MT-CO3, MT-CYB, MT-ND1, MT-ND2, MT-ND3, MT-ND4, MT-ND4L, MT-ND5, MT-ND6, MT1E, MT1F, MT1G, MT1H, MT1X, MT2A, MYH9, MYL12A, MYL9, MYOM2, NDUFB1, NEU1, NFKBIA, NFKBID, NFKBIZ, NHERF1, NHERF2, NKG7, NME2, NNMT, NOP53, NPC2, NR4A1, NR4A2, NRDC, NUCLEOLIN, OXNAD1, PABPC1, PCBP1, PCBP2, PDCD4, PDE4B, PDGFRB, PDK4, PDZK1IP1, PEBP1, PFN1, PIK3R1, PLAC8, PLAT, PLEK, PLIN2, PLP2, PLPP1, PLPP3, PMAIP1, PNRC1, PPDPF, PPIB, PPP1CA, PPP1R15A, PRDX1, PRF1, PRKCH, PRMT2, PRSS23, PSAP, PSMB10, PTGDS, PTGER4, PTP4A2, PTPRA, PTPRC, PTPRCAP, RAC2, RACK1, RAMP2, RAP1B, RASD1, RBL2, RBP5, RGCC, RGS1, RGS2, RGS5, RHOB, RIDA, RILPL2, RIPOR2, RNASE1, RNF213, ROCK1, RPL10, RPL10A, RPL11, RPL12, RPL13, RPL13A, RPL14, RPL15, RPL17, RPL18, RPL18A, RPL19, RPL22, RPL23A, RPL24, RPL26, RPL27A, RPL28, RPL29, RPL3, RPL30, RPL32, RPL34, RPL35A, RPL36, RPL37, RPL38, RPL39, RPL4, RPL41, RPL5, RPL6, RPL7, RPL7A, RPL8, RPL9, RPLP0, RPLP1, RPLP2, RPS10, RPS11, RPS12, RPS13, RPS14, RPS15, RPS15A, RPS18, RPS19, RPS2, RPS21, RPS23, RPS24, RPS25, RPS26, RPS27, RPS27A, RPS28, RPS29, RPS3, RPS3A, RPS4X, RPS5, RPS6, RPS7, RPS8, RPS9, RPSA, S100A11, S100A4, S100A6, S100A8, S100A9, S100B, S1PR5, SAMSN1, SAT1, SDCBP, SELL, SELPLG, SERF2, SERPINA1, SERPINE1, SERPING1, SERTAD1, SET, SFPQ, SH3BGRL3, SLA, SLFN5, SMAP2, SOCS1, SOD1, SPARC, SPARCL1, SPN, SPON2, SPP1, SPRY1, SPTBN1, SPTSSB, SRGAP3, SRGN, SRRM2, STK17A, SYNE1, SYNE2, SYTL3, TAGAP, TAGLN2, TCF7, TGFB1, TGFBR2, THY1, TIMP1, TIMP3, TINAGL1, TLE5, TLN1, TM4SF1, TMEM123, TMEM176A, TMIGD2, TMSB10, TNF, TNFAIP3, TNFRSF18, TPM1, TPM2, TPM4, TPT1, TSC22D1, TSC22D3, TSPAN7, TSPYL2, TUBA1A, TUBA4A, TXK, TXN, TXNIP, UBB, UBC, UCP2, UQCRQ, UTRN, VIM, VPS13C, XCL1, XCL2, YPEL5, ZAP70, ZFAND2A, ZFP36, ZFP36L1, ZFP36L2, ZNF331, ZNF683
